Source: Rummagene, which extracts columns of genes from supplementary tables. Genes are given as human symbols even where the study used another organism, and not in the table's order.

Genes (9): IL10, BCL2, SOD2, IL6, PSENEN, SOD1, BACE1, FAS, TNF
Column: fnagi-12-582455.nxml--Gene
Caption: the AceQ SYBR qPCR Master Mix reverse transcriptase kit and the primers listed in **Table 3**  Sequences of primers for qRT-PCR assayβ-actinIL-1βIL-10IL-6TNFSOD1SOD2GSH-PXBcl-2BadBaxBcl-xLFASBACE1APH1aPEN2

Paper: PMC7719723
